Paper: PMC10892729
Gene lists read by software from the paper's tables and supplementary files (Rummagene). Names were converted to human gene symbols, whatever the organism studied; row order is not kept.

Column: pharmaceutics-16-00221.nxml-Table_2-Targets
Genes (5): CD19, CD22, CD33, TNFRSF17, TNFRSF8
